Gene lists read by software from the paper's tables and supplementary files (Rummagene). Names were converted to human gene symbols, whatever the organism studied; row order is not kept.

Genes (6): APH1A APH1B NCSTN PSEN1 PSEN2 PSENEN
Column: ol-17-05-4614.nxml--Gene; ol-17-05-4614.nxml--A_TCGA; ol-17-05-4614.nxml--Unnamed_0
Caption: we compared the expression of γ-secretase genes in three independent cohorts. As shown in **Table IV**  Differences in gene expression between cancerous and normal tissuesGenesPSEN1APH1APSENENNCSTNPSEN2APH1B

Paper: PMC6444455
